Paper: PMC10776601 (part 13 of 47)
Source: Rummagene, which extracts columns of genes from supplementary tables. Genes are given as human symbols even where the study used another organism, and not in the table's order.

Column: 41598_2024_51427_MOESM2_ESM.xlsx-8_ShScr_TMZ_Jensen_Enrichr-Genes
Caption: DMSO and shMfn1 TMZ cells, respectively, detected in three replicates per condition (Supplementary Dataset **S1**)  Supplementary Dataset S1
Genes (532): ACAA2, ACLY, ACTL6A, ACTN1, ACTR1A, ACTR2, ACTR3, ADAM9, ADAMTS1, ADRM1, ADSL, AHCY, AHNAK, AIMP1, AKR1B1, AKR1B10, ALB, ALDH2, ALDOB, ANGPT2, ANP32A, ANXA1, ANXA2, ANXA4, ANXA5, AP1G1, AP2A1, AP2B1, APEH, APEX1, APOE, APP, ARF1, ARF4, ARHGAP1, ARHGDIA, ARL3, ARPC1A, ARSA, ASAH1, ATG3, ATIC, ATP1A2, ATP5MF, ATP6V0D1, ATP6V1A, ATP6V1G1, ATXN2L, AXL, B2M, BAG6, BAX, BCL2L13, BIN1, BMP1, BST2, BTF3, BUB3, C1QBP, C2, CA6, CAB39, CADM1, CALD1, CALM3, CALR, CALU, CAMK2D, CANX, CAP1, CAPN2, CAPZB, CASP8, CBR1, CBX3, CCL5, CCT3, CCT6A, CD151, CD2AP, CDC42, CDH2, CDK2, CDV3, CHMP4B, CHPF, CKM, CLIC4, CLTB, CLTC, CMAS, CMPK1, CMPK2, CNBP, CNN2, COL1A1, COL4A5, COL5A1, COPA, COPB2, COPS3, COPS4, COPS5, CRKL, CS, CSF1, CST3, CSTB, CTNNA1, CTNNB1, CTSA, CTSB, CTTN, CUL1, CUL5, CUTA, CXCL10, CYB5A, CYCS, CYFIP1, CYFIP2, DAG1, DBN1, DBNL, DCTN1, DCTN2, DCXR, DDB1, DDX1, DDX17, DDX39B, DDX5, DDX6, DHFR, DHX9, DLST, DNAJA1, DNAJC3, DNAJC7, DNASE2, DNM1, DNM2, DPP7, DUT, DYNC1H1, DYNC1I2, DYNC1LI1, DYNLL1, ECM1, EEF1A1, EFEMP2, EFTUD2, EHD1, EHD3, EIF3A, EIF3L, EIF3M, EIF4A1, EIF4A2, EIF4E, EIF5A, EIF5B, EIF6, ENO1, EPB41L2, EPHX1, ERC1, EWSR1, EZR, FABP5, FARP1, FASN, FBXO2, FDPS, FH, FIS1, FKBP1A, FKBP4, FLNA, FLNB, FN1, FTH1, FUS, GALC, GALNT2, GANAB, GAR1, GBE1, GCLC, GLB1, GLO1, GLRX3, GM2A, GMFB, GNAI3, GNAO1, GNAS, GNB1, GPI, GRHPR, GRN, GRPEL1, GSN, GSR, GSTM1, GSTM2, GSTO1, GUSB, GYS1, H3-3A, H4C1, HADHB, HDLBP, HEXB, HGS, HINT1, HMGB1, HNRNPA3, HNRNPH1, HNRNPL, HNRNPU, HPRT1, HSP90AA1, HSP90AB1, HSPA2, HSPA4, HSPA8, HSPA9, HSPD1, HSPG2, HYAL1, IDI1, IDUA, IFITM3, IFNAR2, IGFBP4, IGSF8, ILF3, IMMT, IQGAP1, ISG15, IST1, ITGA4, ITGA6, ITGB1, KHDRBS1, KIF5B, KRT8, KXD1, LAMB2, LAMP1, LAMP2, LAP3, LCP1, LDHA, LDLR, LGALS1, LGALS3, LGALS3BP, LIMA1, LMNA, LONP1, LXN, LYPLA1, M6PR, MACF1, MAN2A1, MANBA, MAP1B, MAP1LC3B, MAP1S, MAP2K1, MAPK10, MAPK14, MARCKS, MARCKSL1, MCM2, MCM3, MCM7, MFGE8, MMS19, MOB1A, MOB4, MSN, MTAP, MTPN, MYH11, MYH14, MYH9, MYL12A, MYL6, MYO1C, NAA25, NAGLU, NAPA, NCKAP1, NDRG3, NEB, NECAP2, NEDD4, NES, NIF3L1, NLN, NONO, NPC1, NPEPPS, NPM1, NRAS, NRP2, NSF, NSFL1C, NT5C, NUCB1, NUCLEOLIN, NUDT21, NUP93, NUTF2, OAT, P4HB, PABPC1, PACSIN2, PADI2, PARK7, PCNA, PDCD6, PDCD6IP, PDCL3, PDHB, PDIA3, PDLIM1, PDXK, PFDN2, PFKM, PFN1, PGK2, PHB1, PHGDH, PLA2G15, PLAU, PLAUR, PMEL, POGLUT1, POSTN, PPP1CA, PPP1CB, PPP2CA, PPP3CA, PPP4C, PPP5C, PRDX2, PRDX3, PRDX5, PREP, PRKAR1A, PRKCSH, PRMT1, PRMT5, PROCR, PROS1, PRPS1, PRPS2, PRSS1, PSAP, PSMA5, PSMA6, PSMA7, PSMB4, PSMB5, PSMB6, PSMC5, PSMC6, PSMD11, PSMD12, PSMD14, PSMD4, PSMD6, PSMD8, PTBP1, PTGES3, PTPN23, PTPRS, PURA, PURB, PVR, PYGB, QSOX1, RAB10, RAB14, RAB1A, RAB1B, RAB2A, RAB5C, RAC1, RAD23B, RANBP1, RAP1A, RAP2B, RASA3, RBBP4, RBBP7, RDX, RHOA, RNH1, RNPEP, ROCK1, RPL12, RPL13A, RPL3, RPL30, RPL4, RPL5, RPL7A, RPLP1, RPRD1B, RPS14, RPS16, RPS27L, RPS3, RPS4X, RPS5, RPS7, RRM2, RUVBL1, RUVBL2, S100A10, SAE1, SCRIB, SDC4, SDCBP, SDF2L1, SDF4, SDHA, SDHB, SEC13, SEC23A, SELENBP1, SEMA4C, SERPINB8, SERPINE2, SET, SF3A1, SF3B3, SFPQ, SGCE, SGTA, SHMT1, SIL1, SIRPA, SKP1, SLC25A4, SLC45A2, SMPD1, SNCA, SND1, SNRPD2, SNRPE, SNRPN, SNX1, SNX3, SNX5, SNX9, SOD1, SPARC, SPP1, SPTB, SPTBN1, SPTBN4, SQSTM1, SRI, SRSF1, SSBP1, STAT1, STIP1, STRAP, STX12, STX7, STXBP2, SUCLG2, SUMO2, SYNCRIP, SYNGR1, TBC1D9B, TCN2, TCP1, TES, TF, TFRC, TIA1, TIMM13, TIMP1, TJP2, TMOD1, TOLLIP, TPD52, TPI1, TPM3, TPM4, TPR, TRAPPC3, TRIM28, TSG101, TUBA1A, TUBA1C, TXN, TXNDC9, TYRP1, U2AF2, UBE2D2, UBE2N, UBE2V2, UCHL1, UGDH, UGGT1, UGP2, UPF1, USP14, USP9X, VAMP8, VASP, VAT1, VBP1, VCL, VCP, VDAC1, VIM, VPS29, XPNPEP1, XPO1, YARS1, YBX1, YWHAB, YWHAE

Column: 41598_2024_51427_MOESM2_ESM.xlsx-8_ShScr_TMZ_Jensen_Enrichr-Unnamed_9
Caption: DMSO and shMfn1 TMZ cells, respectively, detected in three replicates per condition (Supplementary Dataset **S1**)  Supplementary Dataset S1
Genes (604): AAK1, ABCF1, ABI1, ACAA2, ACLY, ACO1, ACOT7, ACTL6A, ACTN1, ACTR1B, ACTR2, ACTR3, ADAM9, ADAMTS1, ADSL, AGL, AGRN, AHCY, AHNAK, AIFM1, AIMP2, AK2, AKR1B1, ALB, ALDH2, ALDH7A1, ALDOA, ANGPT2, ANP32A, ANXA1, ANXA11, ANXA2, AP1B1, AP1G1, AP2A2, APEH, APLP2, APOE, APP, ARF1, ARF4, ARHGAP1, ARL3, ARPC1A, ARSA, ASAH1, ATG3, ATG7, ATIC, ATOX1, ATP1A2, ATP1B3, ATP5MF, ATP6AP1, ATP6AP2, ATP6V1G1, ATP6V1H, AXL, BAG6, BCAT1, BIN1, BMP1, BST2, BUB3, C1QBP, CA6, CAB39, CACYBP, CAD, CADM1, CALD1, CALM3, CALR, CAMK2D, CAND1, CANT1, CANX, CAPG, CAPN2, CAPRIN1, CAPZA1, CAPZB, CASP8, CBR1, CBX3, CCT2, CCT3, CCT6A, CD109, CD151, CD2AP, CD81, CD9, CDH2, CDK2, CDV3, CHPF, CKAP5, CKM, CLIC1, CLIC4, CLSTN1, CLTA, CLTB, CLTC, CMAS, CMPK2, CNDP2, CNN3, COL4A5, COL5A1, COMT, COPA, COPB2, COPS3, COPS5, CPE, CRIP2, CSF1, CST3, CST6, CSTB, CTBP1, CTNNA1, CTNNB1, CTSA, CTSB, CTSD, CTSZ, CTTN, CUL1, CUL5, CXCL1, CXCL10, CYB5A, CYCS, CYFIP1, DAG1, DAZAP1, DBN1, DBNL, DCT, DCTN1, DCTN2, DCTN3, DDB1, DDX1, DDX17, DDX5, DDX6, DHFR, DHX9, DKK3, DLD, DLST, DNAJB11, DNAJC10, DNASE2, DNM1, DNM1L, DNM2, DNPEP, DPYSL2, DPYSL3, DUSP3, DUT, DYNC1H1, DYNC1I2, DYNC1LI1, DYNLL1, DYNLL2, ECI1, ECM1, EEF1A1, EEF1A2, EEF1G, EEF2, EFEMP2, EHD3, EIF2S1, EIF3A, EIF3H, EIF3L, EIF4A1, EIF4A2, EIF4E, EIF5B, EIF6, ELAVL1, ENO1, ENO2, EPB41L2, ERC1, ETF1, EZR, FARP1, FDPS, FH, FIS1, FKBP4, FLII, FLNC, FTH1, FUS, GALC, GALNT2, GANAB, GAPDH, GAR1, GCLC, GDI1, GDI2, GFPT1, GLB1, GLG1, GLO1, GLRX3, GMFB, GNAI3, GNAO1, GNB1, GNS, GOT1, GOT2, GPC1, GPD1, GPI, GPNMB, GPS1, GRB2, GRHPR, GRN, GRPEL1, GSN, GSR, GSTM1, GSTO1, GSTP1, GUSB, H3-3A, H4C1, HADHB, HDLBP, HEXA, HEXB, HGS, HIBADH, HINT1, HK1, HMGB1, HMGB2, HNRNPA1, HNRNPA3, HNRNPF, HNRNPK, HNRNPU, HPRT1, HSP90AA1, HSP90AB1, HSP90B1, HSPA4, HSPA8, HSPA9, HSPD1, HSPE1, HSPG2, IDE, IDH1, IDI1, IDUA, IFI30, IGFBP4, IGSF8, ILF3, IMMT, IST1, ITGA4, ITGA6, ITGAV, ITGB1, ITPA, KCTD12, KHDRBS1, KIF5B, KLC1, KLC2, KPNB1, KRT8, L1CAM, LAMA4, LAMB1, LAMP1, LAMP2, LAP3, LASP1, LDHA, LDHB, LDLR, LGALS3, LGALS3BP, LIF, LIMA1, LIN7C, LMNA, LMNB1, LNPEP, LONP1, LXN, LYPLA1, M6PR, MACF1, MAGOH, MAN2B1, MANBA, MAP1B, MAP2K1, MAP4, MAPK1, MAPK10, MAPK14, MAPRE1, MARCKS, MARCKSL1, MCAM, MCM3, MCM4, MCM6, MCM7, MDH1, MET, MIF, MMS19, MOB4, MRI1, MSN, MTAP, MTPN, MYH9, MYO1C, NAA15, NAGA, NAGLU, NAMPT, NAP1L1, NAPA, NCKAP1, NCSTN, NECAP1, NES, NMT1, NONO, NPC1, NPM1, NQO2, NRAS, NRCAM, NRP2, NSF, NT5C, NUCB1, NUCLEOLIN, NUDC, NUDCD2, NUDT21, NUTF2, OAT, PABPC1, PACSIN2, PAFAH1B1, PARK7, PCNA, PDCD6, PDCD6IP, PDXK, PEBP1, PFKL, PFKM, PGK1, PHB1, PHB2, PHGDH, PIN1, PKD1L1, PKLR, PLAU, PLAUR, PLBD2, PLEC, PLOD2, PLOD3, PLXNA1, PMEL, POGLUT1, POSTN, PPIA, PPM1F, PPP1CA, PPP1CB, PPP2CB, PPP2R2A, PPP3CA, PPP4C, PRDX1, PRDX2, PRDX5, PRKACB, PRKAR1A, PRKCSH, PRMT1, PRMT5, PROCR, PROS1, PRPF19, PRPS1, PRSS1, PSMA1, PSMA3, PSMA5, PSMA6, PSMC3, PSMC5, PSMC6, PSMD1, PSMD11, PSMD12, PSMD14, PSMD4, PSMD6, PSMD7, PSMD8, PTBP1, PTPN11, PTPRS, PURA, PURB, PYGB, QPCT, RAB10, RAB1A, RAB1B, RAB2A, RAB7A, RAC1, RAN, RANGAP1, RAP1GDS1, RAP2B, RBBP4, RBBP7, RCC2, RCN1, RDX, RHOA, RNH1, RNPEP, ROCK1, ROCK2, RPL10, RPL12, RPL15, RPL19, RPL3, RPL30, RPL31, RPL34, RPL4, RPL5, RPLP1, RPRD1B, RPS14, RPS19, RPS4X, RPS5, RPS6, RPS9, RPSA, RRM2, RSU1, RTN3, RTN4, RUVBL1, RUVBL2, SCP2, SCPEP1, SDC4, SDCBP, SDF4, SDHA, SDHB, SEC13, SEC23A, SEC23B, SELENBP1, SEMA4C, SERPINE2, SERPINI1, SET, SF3A1, SF3B1, SF3B3, SFPQ, SGCD, SGTA, SHMT1, SHMT2, SKP1, SLC3A2, SLC45A2, SMPD1, SNCA, SNRPD2, SNRPD3, SNRPE, SNRPN, SNX1, SNX12, SNX2, SOD1, SOD2, SORBS1, SORD, SORT1, SPARC, SPP1, SPTB, SPTBN1, SPTBN4, SRI, SRM, SRSF1, SRSF2, ST13, ST3GAL4, STAT1, STRAP, SUCLG2, SUMO2, TBCA, TBCD, TCN2, TCP1, TECPR1, TES, TF, TFG, TFPI, TFRC, THBS1, TIA1, TIMM13, TIMP2, TNFRSF1A, TNPO3, TOLLIP, TPI1, TPM1, TPM3, TPM4, TPR, TRAPPC3, TRIM28, TRNT1, TSG101, TSNAX, TUBA1A, TUBA1C, TUBB2A, TUBB3, TXN, TXNDC9, TYRP1, UBA1, UBAP2L, UBE2D2, UBE2K, UBE2N, UBE2V2, UCHL1, UGDH, UGP2, UPF1, USP14, USP5, USP9X, UXS1, VAMP8, VAPA, VASP, VCP, VDAC1, VDAC2, VIM, VPS29, VPS37C, VPS4B, WDR1, XPNPEP1, XPO1, YARS1, YBX1, YWHAB, YWHAE, YWHAQ, YWHAZ

Column: 41598_2024_51427_MOESM2_ESM.xlsx-8_ShScr_TMZ_Jensen_Enrichr-Unnamed_10
Caption: DMSO and shMfn1 TMZ cells, respectively, detected in three replicates per condition (Supplementary Dataset **S1**)  Supplementary Dataset S1
Genes (567): ABI1, ACAA2, ACACA, ACADL, ACOT1, ACOT7, ACTL6A, ACTN1, ACTR2, ADH7, ADRM1, ADSL, AGL, AGRN, AHCY, AHNAK, AHSA1, AK3, AKR1B1, AKR7A2, ALB, ALDOA, AMPD2, ANGPT2, ANP32A, ANXA1, ANXA2, ANXA5, ANXA6, AP1B1, AP2A1, AP2M1, APEH, APEX1, APLP2, APOE, APP, APRT, ARF1, ARF4, ARHGAP1, ARL3, ARPC1A, ARPC2, ASL, ATG3, ATG7, ATP1A1, ATP1B3, ATP6AP1, ATP6V0D1, ATP6V1A, ATP6V1B2, ATXN10, B2M, BAG6, BASP1, BAX, BCAT1, BIN1, BMP1, BUB3, C1QBP, CA6, CAB39, CADM1, CALM3, CAMK2D, CAND1, CANT1, CANX, CAPG, CAPZA1, CASP8, CBX3, CCL5, CCT2, CCT8, CD151, CD44, CD81, CD9, CDH13, CDH2, CDK2, CFL1, CHPF, CKB, CKM, CLIC1, CLIC4, CLSTN1, CLTA, CLTB, CLTC, CMAS, CMPK2, CNDP2, COL4A5, COL5A1, COMT, COPA, COPB1, COPS2, COPS6, CORO1C, COX6B1, CP, CPE, CRIP2, CRKL, CRLF1, CSF1, CTBP1, CTNNA1, CTNNB1, CTSB, CTSC, CTSZ, CTTN, CUL1, CUL5, CXCL1, CXCL10, CYB5A, CYFIP1, DAG1, DBN1, DBNL, DCT, DCTN1, DCTN2, DCTN3, DCXR, DDB1, DDX5, DDX6, DHX9, DLST, DNAJB11, DNASE2, DNM1, DNM1L, DNM2, DPP3, DPYSL3, DUSP3, DYNC1H1, DYNC1LI1, ECI1, ECM1, EEF1A2, EEF2, EHD3, EIF2S1, EIF3E, EIF3F, EIF3G, EIF3I, EIF3L, EIF4A1, EIF4E, EIF4G1, EIF5B, EMILIN1, ENAH, ENG, ENO1, ENO2, EPB41L2, ERC1, ESD, ETFA, EWSR1, EZR, FABP5, FASN, FBLN1, FBXO2, FDPS, FH, FKBP4, FLII, FLNA, FLNB, FN1, FTH1, FUCA1, FUS, GAA, GALNT2, GAPDH, GBE1, GCLC, GDI1, GFAP, GFPT1, GLA, GLB1, GLO1, GLRX3, GM2A, GNAI3, GNAO1, GNAS, GNB1, GNS, GOT1, GOT2, GPC1, GPI, GPNMB, GPS1, GRB2, GRHPR, GRN, GRPEL1, GSN, GSPT1, GSR, GSS, GSTM1, GSTM2, GSTO1, GSTP1, GUSB, GYG1, H3-3A, H4C1, HDLBP, HEXA, HGS, HK2, HMGB1, HMGB2, HNRNPA3, HNRNPF, HNRNPK, HNRNPR, HNRNPU, HSP90AA1, HSP90AB1, HSPA2, HSPA4, HSPA8, HSPD1, HSPE1, HSPG2, HSPH1, HYOU1, IDH1, IDI1, IDUA, IFI30, IFNAR2, IGF2R, IGFBP4, IMMT, IMPDH2, IPO5, IQGAP1, IST1, ITGA4, ITGA6, ITGAV, KIF5B, KLC2, KPNA2, KPNB1, KRT8, L1CAM, LAMC1, LAMP1, LAMP2, LASP1, LCP1, LDLR, LIF, LIN7C, LIPA, LMAN2, LMNA, LMNB1, LNPEP, LXN, M6PR, MACF1, MAP1LC3B, MAP2K1, MAP4, MAPK14, MAPRE1, MCAM, MCM3, MCM4, MCM5, MCM7, MDH1, MLKL, MMS19, MPI, MRI1, MSN, MVP, MYH11, MYH9, MYO1C, NAA15, NAA25, NAGLU, NCKAP1, NDRG3, NEB, NEDD4, NEU1, NIF3L1, NME1, NONO, NPC2, NPM1, NRCAM, NRP2, NT5C, NUCLEOLIN, NUDC, NUDT21, NUTF2, OAT, OLA1, OTUB1, P4HB, PABPC1, PACSIN2, PAFAH1B1, PARK7, PCNA, PDCD6, PDCD6IP, PDLIM5, PDXK, PEPD, PFAS, PGK2, PGLS, PHB1, PHB2, PHGDH, PICALM, PKD1L1, PKM, PLAU, PLEC, PLOD2, PMEL, POGLUT1, POSTN, PPA1, PPIA, PPIH, PPP2CB, PPP2R1A, PPP3CA, PPP4C, PRCP, PRDX1, PRDX5, PRDX6, PREP, PRKCSH, PRMT1, PROS1, PRPF19, PRPS1, PRSS1, PSMA3, PSMA6, PSMB2, PSMB6, PSMB7, PSMC6, PSMD11, PSMD12, PSMD14, PSMD4, PSMD6, PSMD7, PTGES3, PTPN23, PTPRS, PURA, PYGB, PYGM, QSOX1, RAB11B, RAB14, RAB1A, RAB5C, RAB7A, RAD23B, RAN, RANBP1, RANGAP1, RAP1A, RAP2B, RBBP4, RBBP7, RCC2, RDX, RHOA, RNH1, RNPEP, ROCK1, ROCK2, RPL10A, RPL21, RPL24, RPL3, RPL30, RPL31, RPL34, RPL5, RPL6, RPLP0, RPLP1, RPRD1B, RPS11, RPS14, RPS17, RPS19, RPS2, RPS6, RPS7, RPS9, RPSA, RRM2, RSU1, RTN3, RTN4, RUVBL1, RUVBL2, S100A10, SAE1, SCP2, SCRIB, SCRN1, SDC4, SDF4, SDHA, SDHB, SEC13, SEC23A, SEC24C, SEC31A, SEMA4B, SERPINB8, SERPINE2, SERPINH1, SET, SF3A1, SF3B3, SFN, SFPQ, SGCD, SH3GL1, SHMT1, SHMT2, SIL1, SIRPA, SKP1, SLC3A2, SLC45A2, SND1, SNRPD2, SNRPD3, SNRPE, SNX1, SNX2, SNX5, SNX9, SOD1, SORD, SORT1, SPARC, SPP1, SPTAN1, SPTBN1, SPTBN4, SQSTM1, SRI, SRSF1, SRSF2, ST13, ST3GAL4, STAT1, STX12, STX7, SUCLG2, SUMO2, SYNGR1, TALDO1, TARDBP, TBCA, TBCD, TCN2, TCP1, TES, TF, TFG, TFRC, THBS1, THOP1, TIA1, TIMM13, TIMP1, TLN2, TMOD3, TOLLIP, TPI1, TPM1, TPM3, TPR, TPT1, TRAPPC3, TRIM28, TRNT1, TSG101, TSN, TWF2, TXN, TXNDC9, TYR, TYRP1, U2AF2, UBA1, UBE2D2, UBE2K, UBE2L3, UBE2N, UBE2V2, UBR4, UCHL1, UCHL5, UGP2, UPF1, UROD, USO1, USP5, USP9X, UXS1, VAPA, VCL, VCP, VDAC1, VIM, VPS29, VPS35, VPS37B, VPS37C, VPS4B, WASF2, WDR1, XPO1, YBX1, YWHAB, YWHAQ, YWHAZ, ZYX

Column: 41598_2024_51427_MOESM2_ESM.xlsx-8_ShScr_TMZ_Jensen_Enrichr-Unnamed_11
Caption: DMSO and shMfn1 TMZ cells, respectively, detected in three replicates per condition (Supplementary Dataset **S1**)  Supplementary Dataset S1
Genes (578): AACS, ACAA2, ACACA, ACO1, ACOT2, ACTC1, ACTG1, ACTL6A, ACTN1, ACTN4, ACTR2, ACTR3, ADAM9, ADH5, ADH7, ADSL, AGL, AGRN, AGT, AHCY, AHCYL2, AHNAK, AK2, AKR1A1, AKR1B1, AKR1B10, ALB, ALDH7A1, ALDOB, AMPD2, ANGPT2, ANP32A, ANXA1, ANXA2, ANXA5, ANXA6, AP1B1, AP1G1, AP2A1, AP2B1, AP2M1, APEH, APEX1, APLP2, APOD, APP, APRT, ARF1, ARF4, ARHGAP1, ARHGDIA, ARL3, ARPC1A, ARPC1B, ARPC2, ARPC3, ATG7, ATP1A1, ATP5MF, ATP6V0D1, ATP6V1B2, ATP6V1C1, ATP6V1H, AXL, B2M, BIN1, BMP1, BOLA2, BRK1, BUB3, C1QBP, CA6, CAB39, CAD, CADM1, CALM3, CALR, CALU, CAMK2D, CANX, CAPG, CAPN2, CAPZA1, CAPZA2, CBR1, CBR3, CBX3, CCL5, CCT8, CD151, CD2AP, CD44, CD81, CD9, CDC37, CDK2, CFL1, CHMP4B, CHPF, CKAP5, CLIC4, CLSTN1, CLTA, CLTB, CLTC, CMAS, CMPK2, CNN3, COMT, COPA, COPB1, COPG2, COPS4, COPS5, COTL1, CP, CPZ, CRK, CRMP1, CSAD, CSE1L, CSF1, CTBP1, CTNNA1, CTNNB1, CTSB, CTSC, CTSZ, CUL1, CUL5, CXCL1, CYCS, CYFIP1, DAG1, DBI, DCT, DCTN1, DCTN2, DCTN3, DCXR, DDX1, DDX39B, DDX5, DENR, DHX9, DLD, DNASE2, DNM1, DNM1L, DNM2, DPP7, DPYSL2, DPYSL3, DYNC1H1, DYNC1LI2, DYNLL1, ECI1, EEF1A1, EEF1E1, EEF2, EFTUD2, EHD4, EIF2S1, EIF3D, EIF3G, EIF3H, EIF3I, EIF3M, EIF4A1, EIF4B, EIF4E, EIF5, ELAVL1, ENG, ENO1, ENO2, ENO3, EOGT, EPB41L2, EPHX1, ESD, ETF1, ETFA, ETFB, EWSR1, EZR, FAH, FARP1, FH, FKBP1A, FLNA, FN1, FUCA1, FUS, GAA, GALC, GALNT2, GAPDH, GAR1, GBE1, GDI1, GDI2, GFAP, GFPT1, GLB1, GLG1, GLO1, GLRX3, GM2A, GMFB, GMPS, GNAI3, GNAS, GNB1, GNG12, GNPDA1, GNS, GOT1, GOT2, GPC1, GPD1, GPI, GRB2, GRPEL1, GSN, GSR, GSS, GSTM1, GSTO1, GSTP1, GUSB, GYG1, GYS1, H4C1, HDGF, HDLBP, HEXA, HEXB, HGS, HK1, HK2, HMGB1, HNRNPA1, HNRNPC, HNRNPH1, HNRNPR, HNRNPU, HSP90AA1, HSP90AB1, HSPA2, HSPA4, HSPD1, HSPE1, HSPG2, HYAL1, HYOU1, IDE, IDH1, IDUA, IFI30, IGF2R, IGFBP7, IL1RAP, ILF3, IMMT, IPO5, IQGAP1, ISG15, ITGA4, ITGA6, ITGAV, ITPA, KIF5B, KLC1, KPNA3, KRT8, L1CAM, LAMB1, LAMB2, LAMP1, LAMP2, LAP3, LDLR, LGALS1, LGALS3, LIF, LIN7C, LIPA, LMAN2, LMNA, LMNB1, LNPEP, LONP1, LOXL3, LRRFIP1, LXN, M6PR, MACF1, MANBA, MAP1B, MAP1LC3B, MAP1S, MAP4, MAPK1, MAPK14, MAPRE1, MARCKS, MCM3, MCM4, MCM5, MCM6, MCM7, MDH1, MDH2, MET, MFGE8, MGAT5, MMS19, MOB1A, MOV10, MPI, MSN, MVP, MYH10, MYH14, MYH9, MYO1C, NAA15, NAA25, NAMPT, NANS, NCKAP1, NDRG1, NDRG3, NEB, NES, NME1, NMT1, NONO, NPC2, NPM1, NRCAM, NUDT5, NUTF2, OAT, OLA1, PABPC1, PACSIN2, PADI2, PAFAH1B1, PAIP1, PAK2, PAPLN, PARK7, PCNA, PDHB, PDIA6, PDLIM5, PEBP1, PEPD, PFAS, PGAM1, PGD, PGK1, PGM2, PGP, PHB1, PHB2, PHGDH, PKD1L1, PKLR, PLAU, PLAUR, PLEC, PLOD1, PLOD3, PLSCR1, PLSCR3, PLTP, PPA1, PPIA, PPIH, PPME1, PPP1CB, PPP2CB, PPP3CA, PPT1, PRDX1, PRDX4, PRDX5, PRDX6, PREP, PRKAR1A, PRKCSH, PRMT1, PROCR, PROS1, PRPF19, PRSS1, PSAP, PSAT1, PSMA1, PSMA4, PSMA6, PSMA7, PSMC3, PSMC4, PSMC5, PSMD11, PSMD13, PSMD14, PSMD4, PSMD7, PSMD8, PTBP1, PTGES3, PTPN11, PTPN23, PURB, PVR, PYGB, QPCT, QSOX1, RAB11B, RAB1B, RAB5C, RAB7A, RAC1, RAD23B, RAN, RANGAP1, RAP1A, RBBP4, RBBP7, RCC2, RDX, RHOA, RHOG, RNH1, RNPEP, ROCK2, RPL10, RPL10A, RPL11, RPL12, RPL13A, RPL18, RPL19, RPL21, RPL26, RPL3, RPL31, RPL34, RPL35A, RPL5, RPLP0, RPLP1, RPLP2, RPS11, RPS13, RPS17, RPS5, RPS6, RRM2, RUVBL1, RUVBL2, SCP2, SCPEP1, SDC4, SDF4, SDHA, SDHB, SEC13, SEC23A, SEC23B, SEC31A, SEMA4C, SERPINB8, SERPINE2, SF3B1, SFN, SGCD, SGTA, SHMT1, SHMT2, SIRPA, SKP1, SLC12A7, SLC3A2, SLC45A2, SNCA, SND1, SNRPD2, SNRPD3, SNRPE, SNRPN, SOD1, SOD2, SORBS1, SORT1, SPARC, SPARCL1, SPP1, SPTB, SPTBN1, SPTBN4, SQSTM1, SRI, SRM, SRSF1, SRSF2, ST13, ST3GAL4, ST3GAL6, STAM, STX7, STXBP2, SUCLG2, TALDO1, TBCD, TCP1, TECPR1, TES, TFPI, TFRC, THBS1, THOP1, TIA1, TIMM13, TIMP1, TIMP2, TLN1, TMOD2, TMOD3, TMPO, TNFRSF1A, TOM1, TPI1, TPM1, TPP1, TPR, TPT1, TSG101, TSPAN4, TTC1, TUBA4A, TWF2, TXN, TXNDC12, TXNDC9, TXNRD1, TYR, TYRP1, U2AF2, UBA1, UBE2D2, UBE2K, UBE2N, UCHL1, UCHL5, UNC5C, USO1, USP5, USP9X, USP9Y, UXS1, VCP, VDAC1, VIM, VPS26A, VPS29, VPS35, VPS4B, WDR1, XPO1, YBX1, YKT6, YWHAB

Column: 41598_2024_51427_MOESM2_ESM.xlsx-8_ShScr_TMZ_Jensen_Enrichr-Unnamed_12
Caption: DMSO and shMfn1 TMZ cells, respectively, detected in three replicates per condition (Supplementary Dataset **S1**)  Supplementary Dataset S1
Genes (526): ABCE1, ABI1, ACAA2, ACACA, ACO1, ACOT1, ACTG1, ACTL6A, ACTN1, ACTN4, ADH7, ADI1, ADRM1, ADSL, AGL, AGRN, AGT, AHCY, AHCYL2, AHNAK, AK2, AK3, AKR1A1, AKR1B1, ALB, ANXA2, ANXA4, ANXA5, ANXA6, AP1B1, AP2A1, AP2A2, AP2B1, AP2M1, APEH, APEX1, APLP2, APOE, APP, APRT, ARF1, ARF4, ARHGAP1, ARL3, ARL8B, ARPC1A, ARPC1B, ARPC3, ARSB, ASS1, ATIC, ATP1A2, ATP5MF, ATP6AP1, ATP6V1E1, ATP6V1H, ATXN2L, B2M, BAG6, BASP1, BAX, BRK1, BST2, BUB3, C1QBP, CA6, CAB39, CACYBP, CAD, CADM1, CALD1, CALM3, CALR, CALU, CAMK2D, CANX, CAPG, CAPN2, CAPRIN1, CAPZB, CASP8, CBX3, CCL5, CCT7, CCT8, CD2AP, CD44, CD81, CD9, CDC42, CDH13, CDK2, CFL1, CHPF, CIAPIN1, CKAP5, CKM, CLSTN1, CLTA, CLTB, CLTC, CMAS, CMPK2, COL5A1, COMT, COPB1, COPE, COPG1, COPG2, COPS2, COPS7A, CP, CPZ, CREG1, CSAD, CSF1, CST3, CSTB, CTBP1, CTNNA1, CTNNB1, CTPS1, CTSB, CTSC, CTSZ, CUL1, CXCL1, CYFIP1, DAG1, DCLK1, DCTN1, DCTN2, DCTN3, DCXR, DDX1, DHX9, DLD, DNM1, DNM2, DPP7, DPYSL2, DYNC1H1, DYNLL1, ECI1, ECM1, EEF2, EIF2S1, EIF3A, EIF3E, EIF3G, EIF3H, EIF4G1, ELAVL1, ENG, ENO1, ENO2, ENO3, EPB41L2, EPHX1, ERC1, ESD, ETF1, ETFA, EZR, FBLN1, FBLN5, FBXO2, FERMT2, FKBP4, FLII, FLNA, FLNC, FN1, FTH1, FUS, GAA, GART, GBE1, GDI2, GFAP, GGH, GLG1, GLO1, GM2A, GMPS, GNAI2, GNAI3, GNAS, GNG12, GNS, GOT1, GOT2, GPD1, GPNMB, GPS1, GRB2, GRHPR, GRPEL1, GSN, GSR, GSTO1, GSTP1, GUSB, GYG1, GYS1, H3-3A, HEXA, HEXB, HK2, HMGB1, HMGB2, HNRNPA1, HNRNPA2B1, HNRNPAB, HNRNPF, HNRNPH1, HNRNPR, HNRNPU, HPRT1, HSP90AB1, HSP90B1, HSPA13, HSPA1A, HSPA2, HSPA4, HSPD1, HSPE1, HSPG2, HYOU1, IDE, IDH1, IDH2, IFI30, IGF2R, IGFBP4, ILF2, IMMT, IQGAP1, ISG15, IST1, ITGA4, ITGA6, ITGAV, KHSRP, KIF5B, KLC1, L1CAM, LAMA4, LAMB1, LAMC1, LAMP1, LAP3, LASP1, LDLR, LGALS3, LIF, LIN7C, LMNB1, LONP1, LOXL3, LTA4H, M6PR, MACF1, MAP1B, MAP1S, MAP4, MAPK14, MASP1, MCAM, MCM2, MCM3, MCM4, MCM5, MCM7, MDH1, MDH2, ME1, MET, MFGE8, MIF, MMS19, MPI, MRI1, MSN, MYH11, MYH9, NAA15, NAGLU, NAMPT, NAP1L1, NCSTN, NDRG1, NEB, NEDD4, NME1, NMT1, NONO, NPC1, NRCAM, NT5C, NUCB1, NUCLEOLIN, NUDC, NUDCD2, NUDT5, OTUB1, P4HB, PABPC1, PAFAH1B1, PAICS, PARK7, PCBP2, PDCD6, PDHB, PEBP1, PEPD, PFAS, PFKM, PGAM1, PGD, PGK1, PGLS, PGM1, PHB1, PHB2, PHGDH, PITPNA, PKD1L1, PKLR, PKM, PLAU, PLEC, PLIN3, PLOD1, PLOD2, PLOD3, PLS3, PLTP, PPIA, PPIH, PPP2R2A, PPP3CA, PPP4C, PREP, PRKACB, PRKAR1A, PRKG1, PRMT1, PROS1, PRPF19, PRPS1, PSMA1, PSMA3, PSMA4, PSMA7, PSMB4, PSMC1, PSMC4, PSMD12, PSMD14, PSMD4, PSMD6, PTBP1, PTGES3, PTPN11, PURA, PVR, PYGM, QPCT, RAB11B, RAB1B, RAB7A, RAC1, RAD23A, RAN, RANGAP1, RAP1GDS1, RAP2B, RBBP4, RBBP7, RCC2, RDX, RHOA, RHOC, RNH1, RNPEP, ROCK1, RPL10, RPL10A, RPL11, RPL12, RPL13A, RPL14, RPL21, RPL23, RPL26, RPL3, RPL30, RPL31, RPL34, RPL6, RPL7, RPL8, RPL9, RPLP0, RPLP2, RPS13, RPS16, RPS26, RPS4X, RPS6, RPSA, RTN4, RUVBL1, SCP2, SCRIB, SDC4, SDF4, SDHB, SEC23A, SELENBP1, SEMA4C, SERPINB8, SERPINE2, SERPINF1, SERPINH1, SET, SF3B1, SF3B3, SFN, SGSH, SHMT1, SHMT2, SIL1, SIRPA, SKP1, SLC12A7, SLC3A2, SND1, SNRPD2, SNRPD3, SNRPE, SNX12, SNX3, SNX9, SOD2, SOD3, SORBS1, SORD, SORT1, SPARC, SPP1, SPTB, SPTBN1, SQSTM1, SRI, SRSF1, SRSF2, ST13, ST3GAL1, ST3GAL6, STAM, STAT1, STRAP, STRN3, STX7, STXBP2, SUCLG2, SYNGR1, TARDBP, TBC1D9B, TBCA, TES, TF, TFG, TFPI, TFRC, THBS1, THOP1, TIA1, TIMM13, TINAGL1, TJP2, TMOD2, TMPO, TNFRSF1A, TOM1, TPM3, TPM4, TPR, TRIM28, TSG101, TSPAN4, TWF1, TWF2, TXN, TXNDC9, TXNL1, TYR, TYRP1, UBE2D2, UBE2K, UBE2L3, UBE2V2, UBR4, UCHL3, UGP2, UNC5C, UXS1, VAMP8, VAPA, VCL, VDAC1, VDAC2, VPS26A, VPS29, VPS4B, WASF2, WDR1, XPNPEP1, XPO1, YBX1, YKT6, YWHAB, YWHAZ, ZYX

Column: 41598_2024_51427_MOESM2_ESM.xlsx-8_ShScr_TMZ_Jensen_Enrichr-Unnamed_13
Caption: DMSO and shMfn1 TMZ cells, respectively, detected in three replicates per condition (Supplementary Dataset **S1**)  Supplementary Dataset S1
Genes (495): AACS, AAK1, ACACA, ACAT1, ACO1, ACOT2, ACTG1, ACTL6A, ACTN1, ACTN4, ACTR1B, ADAM9, ADH7, ADRM1, ADSL, AEBP1, AGL, AGRN, AGT, AHCY, AHSA1, AIMP1, AK2, AKR1B1, AKR1B10, ALB, ALDH7A1, ALDOB, ANKFY1, ANP32A, ANXA11, ANXA2, ANXA4, ANXA5, AP1B1, AP2A1, AP2A2, AP2B1, AP2M1, APEH, APEX1, APLP2, APOE, APRT, ARF1, ARHGAP1, ARL3, ARPC1A, ARPC4, ASNS, ASS1, ATP1A1, ATP1A2, ATP1B3, ATP5MF, ATP6AP2, ATP6V0D1, ATP6V1B2, ATP6V1E1, B2M, BAG6, BASP1, BRK1, BTD, BUB3, CA6, CAB39, CAD, CADM1, CALM3, CALR, CAMK2D, CANX, CAPN2, CAPRIN1, CASP8, CCL5, CCT5, CCT7, CD2AP, CD44, CD81, CD9, CDC42, CDH2, CFL1, CFL2, CHPF, CKAP5, CKM, CLIC1, CLSTN1, CLTA, CLTB, CLTC, CMPK2, CNDP2, CNN2, COMT, COPA, COPE, COPG1, COPS5, COPS7A, CORO1C, CP, CPE, CPZ, CRKL, CRMP1, CSAD, CSF1, CTNNB1, CTPS1, CTSC, CTSD, CTSZ, CTTN, CUL1, CXCL1, CXCL10, CYCS, DAG1, DBI, DBN1, DCLK1, DCPS, DCTN1, DCTN3, DCXR, DDB1, DDX1, DDX39B, DENR, DHFR, DLD, DLST, DNAJA2, DNM1, DNM2, DPP3, DPP7, DPYSL2, DSTN, DYNLL1, DYNLL2, ECI1, EEF1A2, EEF2, EFTUD2, EHD1, EIF3A, EIF3B, EIF3F, EIF3H, ELAVL1, ENO1, ENO2, ENO3, EPB41L2, EPDR1, ERC1, ERP29, ETFB, EZR, FARSA, FBLN1, FBLN5, FBXO2, FKBP1A, FKBP4, FLII, FLNA, FLNB, FLNC, FN1, FTH1, FUS, GANAB, GAPDH, GART, GDI2, GFAP, GLO1, GM2A, GNAI2, GNAI3, GNAS, GNS, GOT2, GRPEL1, GSR, GSS, GSTM1, GSTP1, GUSB, GYS1, H3-3A, HEXA, HEXB, HGS, HK1, HK2, HMGB1, HMGB2, HNRNPA1, HNRNPA2B1, HNRNPAB, HNRNPH1, HNRNPL, HNRNPR, HNRNPU, HSP90AB1, HSP90B1, HSPA1A, HSPA2, HSPA4, HSPD1, HSPE1, HSPG2, IDE, IDH1, IDH2, IDUA, IFI30, IGF2R, IL1RAP, IMMT, IPO7, IQGAP1, ISG15, IST1, ITGA4, ITGAV, KCTD12, KHSRP, KIF5B, KLC1, KPNA2, KRT8, LAMA4, LAMB1, LAMP1, LAP3, LGALS1, LGALS3, LIF, LIMA1, LIN7C, LIPA, LMNA, LMNB1, LNPEP, LONP1, MAGOH, MAN2B1, MAP1LC3B, MAP4, MAPK1, MAPK10, MASP1, MAT2B, MCAM, MCM3, MCM4, MCM6, MCM7, MDH1, MET, MFGE8, MIF, MMS19, MOV10, MPI, MSN, MTHFD1L, MVP, MYH10, MYH9, MYL12A, NAGLU, NAMPT, NANS, NAPG, NDRG1, NEDD4, NEU1, NIT2, NMT1, NPEPPS, NRCAM, NUCLEOLIN, NUDCD2, NUDT5, NUTF2, OLA1, OSTF1, PABPC1, PACSIN2, PAFAH1B1, PAFAH1B2, PAK2, PAPLN, PARK7, PCBP1, PDCD6, PDHB, PDIA4, PDIA6, PDLIM1, PEBP1, PEPD, PFAS, PFKL, PGAM1, PGD, PGK1, PGK2, PGM1, PGP, PHB1, PHB2, PHGDH, PIN1, PKD1L1, PLAA, PLAU, PLAUR, PLEC, PLOD1, PLOD2, PLTP, PNP, PPA1, PPIB, PPID, PPP1CA, PPP1CB, PPP2CA, PPP2R1A, PPP2R1B, PPP2R2A, PPP2R5D, PPP3CA, PRDX5, PREP, PRKACB, PROS1, PRPF19, PSMA7, PSMB1, PSMB4, PSMC1, PSMC3, PSMD13, PSMD2, PSMD3, PSMD5, PSMD6, PSMD7, PSMD8, PTBP1, PTPN11, PVR, PYGM, QSOX1, RAB10, RAB1A, RAB1B, RAB7A, RAN, RANGAP1, RBBP4, RBBP7, RDX, REXO2, RHOA, RHOC, RHOG, RNH1, RPL11, RPL12, RPL24, RPL30, RPL31, RPL34, RPL6, RPL7, RPL7A, RPL8, RPL9, RPS12, RPS15A, RPS20, RPS3, RPS4X, RPS6, RPSA, RTN4, RUVBL1, RUVBL2, SAE1, SCP2, SDCBP, SDHA, SEC23B, SEC24C, SEMA4B, SERPINB8, SERPINE2, SERPINF1, SERPINH1, SF3B1, SGCE, SGSH, SGTA, SH3GL1, SHMT1, SHMT2, SIL1, SIRPA, SKP1, SLC3A2, SND1, SNRPD3, SNRPE, SNX1, SNX3, SNX5, SNX9, SOD1, SOD2, SORBS1, SORD, SPARC, SPP1, SPTAN1, SPTBN2, SRI, SRM, SRSF1, SRSF2, ST13, ST3GAL4, STRN3, SUCLG1, SUMO2, TBCA, TF, TFPI, TFRC, THBS1, THOP1, TIMP2, TKT, TLN1, TMEM106B, TNFRSF1A, TNPO1, TOLLIP, TPM1, TPP1, TPT1, TRIM28, TRNT1, TTC1, TWF1, TWF2, TXN, TXNDC12, TYR, TYRP1, UBA1, UBE2L3, UBE2N, UBR4, UCHL1, UCHL3, UCHL5, UGP2, USO1, USP9Y, UXS1, VDAC1, VPS26A, VPS26B, VPS29, VPS35, VPS37B, VPS37C, VPS4B, WDR77, XPO1, YBX1, YWHAZ

Column: 41598_2024_51427_MOESM2_ESM.xlsx-8_ShScr_TMZ_Jensen_Enrichr-Unnamed_14
Caption: DMSO and shMfn1 TMZ cells, respectively, detected in three replicates per condition (Supplementary Dataset **S1**)  Supplementary Dataset S1
Genes (474): ACADL, ACAT1, ACO1, ACO2, ACTC1, ACTG1, ACTN1, ACTN4, ADAM9, ADH5, ADH7, ADSL, AGL, AGRN, AGT, AHSA1, AIFM1, AK2, AKR1B1, ALB, ALDH7A1, ANGPTL2, ANXA11, ANXA4, ANXA6, AP1M1, AP2A1, AP2A2, AP2B1, AP2M1, APEH, APLP2, ARCN1, ARF1, ARHGAP1, ARHGDIA, ARPC1B, ARPC4, ARPC5L, ASS1, ATP1A1, ATP1A2, ATP1B3, ATP6AP2, ATP6V0D1, ATP6V1D, ATP6V1E1, B2M, BAG6, BASP1, BAX, BCAT1, BLVRA, BMP1, BRK1, BUB3, BZW1, C1RL, CA14, CA6, CALM3, CAPZB, CASP8, CCT5, CD2AP, CD44, CD81, CD9, CDC42, CDH2, CDK2, CFL1, CKAP5, CLSTN1, CLTA, CLTB, CLTC, CMAS, CNBP, CNDP2, COL4A5, COMT, COPB1, COPE, COPS3, COPS7A, CORO1B, CP, CPE, CRK, CRKL, CRMP1, CSAD, CSRP1, CST3, CTNNB1, CTPS1, CTSB, CTSC, CTSD, CTSZ, CUL1, CXCL1, CYCS, DAG1, DBI, DCPS, DCXR, DDB1, DENR, DKK3, DNAJA2, DNASE2, DNM1, DNM1L, DNM2, DNPEP, DPYSL2, DSTN, DYNC1LI1, DYNLL1, EEF1A1, EEF1A2, EEF2, EFEMP2, EFTUD2, EHD1, EIF2S1, EIF3C, EIF3E, EIF4E, ELAVL1, ENAH, ENG, ENO1, ENO2, ENO3, EPB41L2, EPHX1, ERC1, ESD, ETFA, EWSR1, EZR, FARSA, FBLN1, FBLN5, FERMT2, FKBP1A, FKBP4, FLNA, FLNB, FLNC, FN1, G3BP1, GALK2, GANAB, GAPDH, GFAP, GMDS, GMPS, GNAI2, GNG12, GNS, GOT2, GPC1, GPC6, GRB2, GSPT1, GSR, GUSB, GYS1, HADH, HDGF, HEXA, HGS, HINT1, HK1, HK2, HMGB1, HMGB2, HNRNPA1, HNRNPA2B1, HNRNPF, HNRNPK, HNRNPL, HNRNPU, HPRT1, HSP90B1, HSPA2, HSPA4, HSPD1, HSPE1, HSPG2, HYOU1, IDE, IDH2, IFI30, IGF2R, IGFBP7, IL1RAP, ILF2, IMMT, IMPDH2, IPO5, IQGAP1, ISG15, ITGA4, ITGAV, KIF5B, KLC1, KPNA3, KPNA4, KRT8, L1CAM, LAMA4, LAMC1, LAMP1, LAMP2, LAMTOR3, LAP3, LASP1, LCP1, LDHA, LDLR, LGALS1, LGALS3, LIF, LIMA1, LIN7C, LMNA, LMNB1, LZIC, M6PR, MAN2B1, MANF, MAPK1, MAPK14, MARCKS, MAT2B, MCM3, MCM4, MCM5, MET, MFGE8, MIF, MMS19, MPI, MSN, MYH10, MYL12A, MYO1C, NAGA, NAP1L4, NAPG, NDRG1, NIT2, NME1, NONO, NPEPPS, NRAS, NRCAM, NUCB1, NUDCD2, NUDT5, NUP93, NUTF2, OLA1, P4HB, PABPC1, PACSIN2, PAFAH1B1, PAICS, PARK7, PCBP2, PCOLCE, PDCD6, PDIA4, PDIA6, PEBP1, PFAS, PFKL, PFKM, PGAM1, PGD, PGK1, PHB1, PHB2, PKD1L1, PKLR, PLAU, PLAUR, PLOD1, PLOD2, PLOD3, PLTP, PLXNA1, PNP, PPA1, PPP1CA, PPP1CB, PPP2CA, PPP2CB, PPP3CA, PPP4C, PPT2, PRCP, PRDX4, PRDX5, PRDX6, PRKAR1A, PROCR, PROS1, PRPF19, PSMA2, PSMA4, PSMA6, PSMB2, PSMB4, PSMB7, PSMC2, PSMC5, PSMD3, PSMD5, PSMD6, PSMD8, PTBP1, PTPN11, PTPN23, PURA, PURB, PVR, PYGM, QDPR, QSOX1, RAB11B, RAB1B, RAB7A, RAD23A, RAD23B, RAN, RANGAP1, RBBP7, RCC2, RDX, REXO2, RHOA, RHOG, RNH1, RNPEP, RPL10A, RPL11, RPL13A, RPL15, RPL19, RPL3, RPL30, RPL34, RPL35, RPL8, RPLP1, RPLP2, RPS10, RPS13, RPS19, RPS2, RPS4X, RTN4, RUVBL1, RUVBL2, SCP2, SDCBP, SDF4, SDHA, SDHB, SEC31A, SELENBP1, SERPINE2, SERPINH1, SF3B1, SFPQ, SGCD, SGCE, SGSH, SGTA, SHMT1, SHMT2, SIL1, SIRPA, SKP1, SLC12A7, SLC25A4, SLC3A2, SNCA, SNRPD3, SNX1, SNX2, SNX3, SNX5, SNX9, SOD1, SOD3, SORBS1, SPP1, SPTAN1, SPTB, SPTBN1, SPTBN2, SQSTM1, SRI, SRSF1, SRSF2, SSBP1, ST3GAL1, ST3GAL4, STAM2, STIP1, STXBP2, SUCLG1, SUCLG2, SUMO2, SYNCRIP, SYNGR1, TALDO1, TARDBP, TCN2, TCP1, TFG, TFPI, TFRC, THBS1, THOP1, TIMM13, TJP2, TMPO, TNFRSF1A, TPD52L2, TPM1, TPP2, TPR, TPT1, TRIM28, TRNT1, TSPAN4, TUBA1C, TUBB3, TWF1, TXN, TXNRD1, TYR, TYRP1, UBA1, UBE2D2, UBE2L3, UBE2N, UCHL1, UCHL3, UCHL5, UGDH, UGP2, USO1, UXS1, VAMP8, VCL, VPS26B, VPS35, VPS37B, VPS4B, XPO1, YBX1, YKT6, YWHAB, YWHAZ, ZYX
